Paper: PMC12268191
Gene lists read by software from the paper's tables and supplementary files (Rummagene). Names were converted to human gene symbols, whatever the organism studied; row order is not kept.

Column: mmc2.xlsx-Table_S7-Unnamed_1
Genes (8): AMT, ARHGAP1, BSN, DAG1, GPX1, GUCY1A1, RHOA, TCTA

Column: mmc2.xlsx-Table_S7-Unnamed_4
Genes (10): ARL15, CFDP1, CHP1, DDX41, EHBP1L1, NUSAP1, OIP5, SMG6, TBX2, TMEM170A

Column: mmc2.xlsx-Table_S7-Unnamed_10
Genes (15): ALPL, APEH, GLT8D1, GNL3, INO80, ITIH1, ITIH3, MST1, NEK4, NICN1, NT5DC2, PBRM1, SPCS1, STAB1, UQCC5

Column: mmc2.xlsx-Table_S7-Unnamed_13
Genes (5): BCAS3, CDHR4, IP6K1, RNF123, TRAIP

Column: mmc2.xlsx-Table_S11-Unnamed_1
Genes (44): ALAS1, APEH, BCAS3, BSN, CASZ1, CFDP1, CHP1, FES, FTO, FURIN, GLT8D1, GNL3, GUCY1A1, INO80, IP6K1, ITIH1, ITIH3, ITIH4, LMAN2, MID1, MLLT10, MOV10, MST1, MXD3, NEK4, NICN1, NOB1, NT5DC2, PBRM1, PFKFB4, PHF7, RGS14, RNF123, SLC34A1, SMG6, SPCS1, ST7L, STAB1, TBX2, TMEM170A, TRAIP, UMOD, UQCC5, WNT2B

Column: mmc2.xlsx-Table_S11-Unnamed_2
Genes (45): ALAS1, APEH, BCAS3, BSN, CASZ1, CFDP1, CHP1, FES, FTO, FURIN, GLT8D1, GNL3, GUCY1A1, INO80, IP6K1, ITIH1, ITIH3, ITIH4, LMAN2, MID1, MLLT10, MOV10, MST1, MXD3, NEK4, NICN1, NOB1, NT5DC2, PBRM1, PFKFB4, PHF7, RGS14, RNF123, SLC34A1, SMG6, SPCS1, ST7L, STAB1, TBX2, TLR9, TMEM170A, TRAIP, UMOD, UQCC5, WNT2B
